Source: Rummagene, which extracts columns of genes from supplementary tables. Genes are given as human symbols even where the study used another organism, and not in the table's order.

Genes (8): CXCL2 TIMP1 PLAUR AREG GAPDH NRARP PTGS2 HMOX1
Column: 41598_2022_9673_MOESM1_ESM.docx-0-Gene
Caption: the 2−ΔΔCT method22. The sequences of primers for qRT-PCR are described in Supplementary Table **S1**  Supplementary Information

Genes (12): EPAS1 SOX2 PLAU PTHLH NRG1 HSPB1 CDKN1A PCNA MYC HMOX1 PTGS2 NUCLEOLIN
Column: 41598_2022_Article_9673.nxml--Gene_name
Caption: lung among the common DEGs (Fig. 4a). From these genes, we selected the top **2**  Centrality information of selected genesTIMP1NPM1PLAURANGPT1HBEGFCXCL2FOSL1TNFSF10PDCD4EREGAREGH2AX

Genes (12): CXCL2 HBEGF PDCD4 ANGPT1 FOSL1 EREG PLAUR TIMP1 AREG TNFSF10 NPM1 H2AX
Column: 41598_2022_Article_9673.nxml--Gene_name_1
Caption: lung among the common DEGs (Fig. 4a). From these genes, we selected the top **2**  Centrality information of selected genesTIMP1NPM1PLAURANGPT1HBEGFCXCL2FOSL1TNFSF10PDCD4EREGAREGH2AX

Paper: PMC8979994
